Paper: PMC12031804
Gene lists read by software from the paper's tables and supplementary files (Rummagene). Names were converted to human gene symbols, whatever the organism studied; row order is not kept.

Column: 277_2025_6356_MOESM2_ESM.xlsx-S3-Unnamed_6
Genes (69): LRRC43, SPDYE3, AGFG2, MAN2A2, ZDHHC5, HCFC1, FAT3, NCOR1, SALL3, RFT1, SERPINB10, KDM6B, OBSCN, SPTBN1, SLC45A1, PRICKLE3, SLC44A2, FOXC1, NGRN, FXR2, BLTP1, RYR1, XPO4, MECP2, OTOF, ZNF629, ALDH3B2, SACK1C, ASIC3, OPA1, MUC12, M1AP, COL7A1, ANKRD36, RBM20, NHS, MAP3K1, GOT1L1, ZNF436, MUC17, ARID2, DRGX, CIZ1, GPS1, AHCTF1, SHANK3, ELK3, MCF2L2, ZNF814, DLC1, CROT, MYO7B, CACNA1S, PARM1, ZNF107, ZNRF4, WDTC1, NPAP1, GBX1, ZFP82, HIPK4, KCNH6, B3GNT2, ITIH3, COL4A1, AAK1, NQO1, USP32, KLHL26

Column: 277_2025_6356_MOESM2_ESM.xlsx-S3-Unnamed_17
Genes (54): SPDYE3, NAV1, STAT3, MUC17, OTOF, SLC27A5, C14orf39, ZNF264, MYLK2, ZNRF4, LRRC14B, ITIH3, OBSCN, MYO7B, DMXL2, FOXC1, SALL3, DAAM2, ZNF629, CASKIN2, AAK1, DOCK1, ZNF644, SPTBN1, M1AP, CACNA1S, AGFG2, GOT1L1, PARM1, HCFC1, ANKRD36, RBM20, CEBPD, CCNB3, ZNF701, HIPK4, RASSF5, MMRN1, SPAG5, IL22RA2, PM20D2, AKAP1, KCNH6, PRICKLE3, NPAP1, ZNF814, MUC1, F13A1, SERPINB10, NHS, MTRF1, MAP2, PADI2, SHANK3

Column: 277_2025_6356_MOESM3_ESM.xlsx-S4-Unnamed_8
Genes (22): BCL11B, DNMT3A, SETD1B, CUX1, ATN1, ORAI1, PXDN, NEB, STARD8, CARD10, NHS, PTPN23, SPAG5, POT1, NUMA1, TET2, KMT2D, PCLO, TNFAIP3, DDX46, STAT3, CCAR2

Column: 277_2025_6356_MOESM4_ESM.xlsx-S9-Unnamed_7
Genes (10): DNMT3A, KMT2D, POT1, TET2, SLIT2, PXDN, STAT3, ATN1, STAT5B, PCLO
